Paper: PMC3121614
Source: Rummagene, which extracts columns of genes from supplementary tables. Genes are given as human symbols even where the study used another organism, and not in the table's order.

Column: 1297-9716-42-75.nxml--Unnamed_4
Caption: caninum DNA was detected only in the brain of one animal using Nc5 primers (E**2**)  Summary of Neospora caninum unique trinucleotide repeat pattern of MS10 microsatellite regionG1G2G3G4G5G6G7G8
Genes (6): BAG6, C6orf47, CLIC1, GPANK1, MSH5, PRB3
